Paper: PMC5634881 (part 3 of 7)
Gene lists read by software from the paper's tables and supplementary files (Rummagene). Names were converted to human gene symbols, whatever the organism studied; row order is not kept.

Column: 13059_2017_1321_MOESM3_ESM.xlsx-Retained_Intron-Table_S2B_2_List_of_transcripts_having_Retained_intron_alternative_splicing_events_in_Nt-ERβcells
Caption: (Additional file 1: Table S1a, b). Data from these two datasets were compared and 10,**3**  Alternative splicing events in Nt-ERβ cells. (XLSX 706 kb)
Genes (393): ABCA2, ABCA7, ABCD4, ACAA1, ACAD10, ACBD4, ACRV1, ACVR2B, ADARB1, ADHFE1, AFTPH, ALAD, AMT, AMZ2, ANKRD13D, AP5Z1, APBB3, ARHGAP27, ARHGAP32, ARHGAP4, ARHGEF16, ARHGEF4, ARHGEF40, ARID5A, ARSA, ATP13A1, ATP1A3, ATXN2L, ATXN7L2, AUP1, AVIL, AXIN1, B4GALNT1, B4GALNT3, B4GALNT4, BAZ2A, BCKDK, BCL3, BCO2, BDH2, BICD2, BRAT1, C1orf35, C21orf58, C2CD2L, C6orf136, CAPRIN2, CARS2, CC2D1B, CCAR2, CCDC136, CCDC150, CCDC17, CCDC180, CCDC74A, CCDC74B, CCDC78, CCS, CD247, CDCA3, CDK16, CDK18, CELSR2, CENPT, CEP170, CFAP119, CFAP410, CHID1, CHKB, CIMAP3, CLCN7, CLK1, CLN3, CLTCL1, CNOT3, COL3A1, CPNE1, CPT1B, CPT1C, CRACR2B, CRTC2, CSTPP1, CTPS1, CUTA, CYP4V2, DDX11, DDX41, DDX46, DDX51, DECR2, DENND4B, DENND5A, DERL3, DGAT1, DGKA, DGKZ, DNAH11, DNAJC4, DPP7, DXO, E4F1, ECEL1, ECHDC2, EFCAB12, ELMOD3, EME2, ENDOV, EPS8L1, EWSR1, EXOC7, F12, FAAH, FAHD2B, FASTK, FBXL6, FCHSD1, FCSK, FGD3, FGFR1, FLT4, GAA, GALT, GLYR1, GNG5, GPAA1, GPS1, GTF2H4, GTF3C1, GUCY1A1, GUK1, HAGHL, HCFC1R1, HDAC10, HELZ2, HERPUD2, HEXD, HLA-C, HLA-DMA, HLA-F, HMBS, HMG20B, HNRNPH1, HSF4, IFT140, IFT88, IL12A, IL17RB, IL32, ILKAP, IMP4, INTS3, IPO4, IRAK1, IRF5, ISCU, ITGA10, ITGA7, IZUMO4, JMJD7-PLA2G4B, JMJD8, KIF12, KLHL35, KMT5C, KNDC1, KRI1, LARGE2, LIME1, LPCAT4, LRCH4, LST1, LYPLA2, MAL2, MAMDC4, MAN2C1, MAP3K12, MAP4K2, MAP7D1, MAPK15, MAPK8IP3, MAPKBP1, MCOLN1, MDK, MED15, MED17, MEGF6, METTL2B, MIB2, MICALL2, MIIP, MITD1, MLST8, MOB2, MRNIP, MROH6, MRPL28, MRPL52, MTMR11, MUS81, MYO7A, NAA40, NAGA, NAGK, NAPRT, NBEAL2, NCKAP5L, NCOR2, NDUFAF7, NECAB3, NEIL1, NELFE, NELL2, NFKBIB, NME3, NME4, NOL3, NOTUM, NPHP1, NPHP4, NRBP2, NSD1, NSUN5, NUDT8, NXF1, OBSL1, OGFOD2, OPLAH, OSGEPL1, OTUD5, OVGP1, P2RX2, PAQR6, PAXX, PCBP4, PCNT, PCNX2, PDHB, PDZD7, PFKM, PGAP1, PHF1, PHF8, PHPT1, PHRF1, PICK1, PIDD1, PIGO, PILRB, PITPNM1, PKD1, PLEKHG5, PLK3, PLXNB1, PLXNB3, PML, PNCK, PNPLA7, POLR2G, PPM1M, PPOX, PRODH, PRPF39, PRR14, PRRC2A, PRX, PSRC1, QKI, RABGGTA, RAD52, RALGDS, RASAL1, RASSF4, RASSF7, RBM19, RBM3, RBM33, RBM39, RBM45, RBM5, RELL2, RGL3, RHBDF2, RHOT2, RHPN1, RIPOR1, RNF123, RNF207, RNF213, RNF215, RPAP1, RPGR, RPL3, RPP21, RPS17, RPS6KL1, RPS7, RPS9, RSRP1, RUSC1, SAMD4A, SDK1, SELENOM, SEMA3B, SEPTIN4, SERHL2, SGK1, SH2D3A, SH3BP2, SHMT2, SKIC2, SLC12A9, SLC25A45, SLC26A6, SLC38A7, SLC75A1, SORBS3, SPAG4, SPEF1, SPEG, SPIN2B, SPMIP5, SREBF1, SRRM1, SSH3, SSR2, ST3GAL1, STARD3, STARD5, SULT1A2, SUN2, SUSD2, SYTL1, SYVN1, SZT2, TAF1C, TAFAZZIN, TCIRG1, TFR2, TGFB1I1, TIAL1, TINAGL1, TJAP1, TLE2, TLN2, TM7SF2, TMEM107, TMEM191C, TMEM208, TMEM218, TMEM33, TMEM52, TOGARAM2, TOMM40, TONSL, TPRN, TREX1, TRIM41, TRIM66, TRNAU1AP, TROAP, TSNAXIP1, TSPAN1, TTLL3, TUBA4A, TUBGCP6, TXNRD2, UAP1L1, UBXN1, ULK3, UNC45A, USP2, USP21, VARS2, VWA7, WDR19, WDR73, WDR81, WDR90, WDR97, WDTC1, WRAP73, YDJC, ZBTB17, ZFP69B, ZMIZ2, ZNF232, ZNF276, ZNF311, ZNF598, ZNF691, ZNF692, ZNF789, ZWINT, ZYX

Column: 13059_2017_1321_MOESM3_ESM.xlsx-Retained_Intron-Unnamed_1
Caption: (Additional file 1: Table S1a, b). Data from these two datasets were compared and 10,**3**  Alternative splicing events in Nt-ERβ cells. (XLSX 706 kb)
Genes (393): ABCA2, ABCA7, ABCD4, ACAA1, ACAD10, ACBD4, ACRV1, ACVR2B, ADARB1, ADHFE1, AFTPH, ALAD, AMT, AMZ2, ANKRD13D, AP5Z1, APBB3, ARHGAP27, ARHGAP32, ARHGAP4, ARHGEF16, ARHGEF4, ARHGEF40, ARID5A, ARSA, ATP13A1, ATP1A3, ATXN2L, ATXN7L2, AUP1, AVIL, AXIN1, B4GALNT1, B4GALNT3, B4GALNT4, BAZ2A, BCKDK, BCL3, BCO2, BDH2, BICD2, BRAT1, C1orf35, C21orf58, C2CD2L, C6orf136, CAPRIN2, CARS2, CC2D1B, CCAR2, CCDC136, CCDC150, CCDC17, CCDC180, CCDC74A, CCDC74B, CCDC78, CCS, CD247, CDCA3, CDK16, CDK18, CELSR2, CENPT, CEP170, CFAP119, CFAP410, CHID1, CHKB, CIMAP3, CLCN7, CLK1, CLN3, CLTCL1, CNOT3, COL3A1, CPNE1, CPT1B, CPT1C, CRACR2B, CRTC2, CSTPP1, CTPS1, CUTA, CYP4V2, DDX11, DDX41, DDX46, DDX51, DECR2, DENND4B, DENND5A, DERL3, DGAT1, DGKA, DGKZ, DNAH11, DNAJC4, DPP7, DXO, E4F1, ECEL1, ECHDC2, EFCAB12, ELMOD3, EME2, ENDOV, EPS8L1, EWSR1, EXOC7, F12, FAAH, FAHD2B, FASTK, FBXL6, FCHSD1, FCSK, FDX2, FGD3, FGFR1, FLT4, GAA, GALT, GLYR1, GNG5, GPAA1, GPS1, GTF2H4, GTF3C1, GUCY1A1, GUK1, HAGHL, HCFC1R1, HDAC10, HERPUD2, HEXD, HLA-C, HLA-DMA, HLA-F, HMBS, HMG20B, HNRNPH1, HSF4, IFT140, IFT88, IL12A, IL17RB, IL32, ILKAP, IMP4, INTS3, IPO4, IRAK1, IRF5, ISCU, ITGA10, ITGA7, IZUMO4, JMJD7-PLA2G4B, JMJD8, KIF12, KLHL35, KMT5C, KNDC1, KRI1, LARGE2, LIME1, LPCAT4, LRCH4, LST1, LYPLA2, MAGIX, MAL2, MAMDC4, MAN2C1, MAP3K12, MAP4K2, MAP7D1, MAPK15, MAPK8IP3, MAPKBP1, MCOLN1, MDK, MED15, MED17, MEGF6, METTL2B, MIB2, MICALL2, MIIP, MITD1, MLST8, MOB2, MRNIP, MROH6, MRPL28, MRPL52, MTMR11, MUS81, MUSTN1, MYO7A, NAA40, NAGA, NAGK, NAPRT, NBEAL2, NCKAP5L, NCOR2, NDUFAF7, NECAB3, NEIL1, NELFE, NELL2, NFKBIB, NME3, NME4, NOL3, NOTUM, NPHP1, NPHP4, NRBP2, NSD1, NSUN5, NUDT8, NXF1, OBSL1, OGFOD2, OPLAH, OSGEPL1, OTUD5, OVGP1, P2RX2, PAQR6, PAXX, PCBP4, PCNT, PCNX2, PDHB, PDZD7, PFKM, PGAP1, PHF1, PHF8, PHPT1, PHRF1, PICK1, PIDD1, PIGO, PILRB, PITPNM1, PKD1, PLEKHG5, PLK3, PLXNB1, PLXNB3, PML, PNCK, PNPLA7, POLR2G, PPM1M, PPOX, PRODH, PRPF39, PRR14, PRRC2A, PRX, PSRC1, QKI, RABGGTA, RAD52, RALGDS, RASAL1, RASSF4, RASSF7, RBM19, RBM3, RBM33, RBM39, RBM45, RBM5, RELL2, RGL3, RHBDF2, RHOT2, RHPN1, RIPOR1, RNF123, RNF207, RNF213, RNF215, RPAP1, RPGR, RPL3, RPP21, RPS17, RPS6KL1, RPS7, RPS9, RSRP1, RUSC1, SAMD4A, SDK1, SEMA3B, SERHL2, SGK1, SH2D3A, SH3BP2, SHMT2, SKIC2, SLC12A9, SLC25A45, SLC26A6, SLC38A7, SLC75A1, SORBS3, SPAG4, SPEF1, SPEG, SPIN2B, SPMIP5, SREBF1, SRRM1, SSH3, SSR2, ST3GAL1, STARD3, STARD5, SULT1A2, SUN2, SUSD2, SYTL1, SYVN1, SZT2, TAF1C, TCIRG1, TFR2, TGFB1I1, TIAL1, TINAGL1, TJAP1, TLE2, TLN2, TM7SF2, TMEM107, TMEM191C, TMEM208, TMEM218, TMEM33, TMEM52, TOGARAM2, TOMM40, TONSL, TPRN, TREX1, TRIM41, TRIM66, TRNAU1AP, TROAP, TSNAXIP1, TSPAN1, TTLL3, TUBA4A, TUBB8, TUBGCP6, TXNRD2, UAP1L1, UBXN1, ULK3, UNC45A, USP2, USP21, VARS2, VWA7, WDR19, WDR73, WDR81, WDR90, WDR97, WDTC1, WRAP73, YDJC, ZBTB17, ZFP69B, ZMIZ2, ZNF232, ZNF276, ZNF311, ZNF598, ZNF691, ZNF692, ZNF789, ZWINT, ZYX

Column: 13059_2017_1321_MOESM3_ESM.xlsx-MXE-Table_S2B_3_List_of_transcripts_having_mutually_exclusive_exon_alternative_splicing_events_in_Nt-ERβ_cells
Caption: (Additional file 1: Table S1a, b). Data from these two datasets were compared and 10,**3**  Alternative splicing events in Nt-ERβ cells. (XLSX 706 kb)
Genes (967): AAK1, ABAT, ABCC3, ABCD4, ABCF1, ABHD12, ABHD14A, ABHD3, ACAA1, ACAD10, ACER2, ACHE, ACLY, ACOX3, ACOXL, ACSL3, ACVR1, ACY1, ADAM15, ADAM32, ADAMTS19, ADARB1, ADCK2, ADCY6, ADGRG1, ADGRV1, ADHFE1, ADPGK, AFG1L, AFMID, AGAP1, AGAP3, AGBL2, AGER, AGFG1, AGO2, AHI1, AK4, AK9, AKIP1, ALG1, ALG13, ALKBH6, AMDHD2, AMPH, ANK3, ANKAR, ANKMY1, ANKRD11, ANKRD13A, ANKRD13C, ANKRD13D, ANKRD27, ANKRD36, ANKRD36C, ANKRD6, ANKS1B, ANXA11, ANXA2, ANXA5, ANXA9, AOPEP, AP2A2, AP3S2, APEH, ARF5, ARHGAP10, ARHGAP4, ARHGEF10L, ARHGEF3, ARHGEF40, ARHGEF7, ARHGEF9, ARIH2, ARMC9, ARRDC1, ARSG, ASF1B, ATE1, ATG10, ATG4D, ATP13A3, ATP5MC1, ATP5MC3, ATP5PO, ATP6AP1, ATP6AP2, ATP6V0D1, ATP7B, ATP9A, ATXN2, ATXN2L, AUP1, B3GLCT, B4GALT4, B4GALT6, B9D2, BABAM2, BAZ2B, BBOF1, BBS4, BBS9, BCAS3, BCKDHA, BCL2L11, BCL7B, BCO1, BICDL1, BID, BRCA1, BRD10, BRD8, BSCL2, BSPRY, BTN2A2, C11orf65, C12orf75, C1D, C1orf50, C2, CABIN1, CACNA1C, CACNA1H, CACNG4, CADPS2, CAMKK2, CANX, CAPRIN2, CAPS2, CARF, CARMIL1, CASP8AP2, CAST, CATSPER2, CATSPERB, CATSPERE, CBLB, CCAR1, CCDC14, CCDC148, CCDC150, CCDC171, CCDC18, CCM2, CCNDBP1, CCNJL, CCNY, CCSER1, CCT6A, CCT7, CD163L1, CD44, CD99L2, CDC25C, CDC42BPB, CDC5L, CDK5RAP1, CDK7, CDKL2, CELSR3, CEP128, CEP192, CEP290, CEP57L1, CEP78, CEP95, CERS2, CFAP119, CFAP91, CFAP92, CHCHD2, CHD1L, CHN1, CIB1, CIZ1, CLASRP, CLCN2, CLHC1, CLMN, CLN3, CLN6, CLPP, CMTM1, CNKSR1, CNNM1, CNOT2, COL6A3, COPS7B, COQ9, CORO1B, CPNE2, CRACDL, CRELD1, CRELD2, CRTC1, CSAD, CSGALNACT1, CSNK1D, CSNK2A2, CTBP1, CTNS, CTPS2, CTTN, CTU2, CYB5B, CYB5R5, CYRIB, D2HGDH, DAB2IP, DAG1, DAGLB, DBR1, DBT, DDR1, DDX19B, DDX55, DEK, DENND2B, DENND3, DEPDC5, DGKZ, DHCR24, DHDH, DHRS4, DHRS4L2, DLST, DMKN, DMTF1, DMXL1, DNAAF10, DNAH14, DNAH7, DNAI4, DNAJC15, DNAJC8, DNM1L, DOCK4, DPH5, DPM1, DPP7, DPP8, DPY19L4, DPYD, DYM, DYNC2H1, EDEM2, EDNRA, EED, EFCAB13, EFHC1, EGLN1, EHHADH, EIF3A, EIF4G3, ELMO3, EMID1, EML2, EML3, EML6, ENOSF1, ENTPD6, EOGT, EPB41, EPG5, EPS8L2, ERBB3, ERBB4, ERCC6L2, ERGIC1, ERMARD, ESR1, ESRRG, ESYT2, ETFA, ETHE1, EWSR1, EXOC2, EXOC6B, EXOSC7, EYA3, FAM151B, FAM184A, FAM228B, FANCI, FANCM, FANK1, FASTKD1, FBP1, FBXL19, FBXL2, FBXL6, FCHSD2, FGFR2, FGGY, FHIP1B, FIG4, FLACC1, FLVCR1, FLYWCH2, FNBP1, FNDC3A, FNIP1, FOXJ3, FOXK2, FOXN2, FOXP1, FRMD8, FYN, GALNT14, GARNL3, GATD3, GCC2, GCOM1, GFPT1, GIGYF2, GINM1, GLCE, GLMN, GLRX3, GLS, GMPPB, GOPC, GORASP1, GPATCH2L, GPHRA, GPR107, GPR161, GRB10, GRIK3, GSDMB, GSN, GSTZ1, GTF2F2, GYG2, HACL1, HAUS1, HAUS2, HBP1, HCFC1R1, HDAC11, HDAC3, HDAC8, HECTD2, HELZ2, HEXA, HHAT, HJURP, HMBS, HMCN1, HMGN1, HMGN2, HNRNPA1L2, HNRNPAB, HOOK3, HSCB, HSD17B4, HSF2BP, HTT, ICE2, ICMT, IDH3G, IFI27L1, IFT122, IFT140, IFT172, IFT56, IFTAP, IL1R1, IL1RAP, IL32, IL4R, IL6R, IMMT, INTS4, INTS9, IPMK, IPO4, IQCH, IQCK, IQGAP3, IQUB, IRF3, ISYNA1, ITGB1BP1, JMJD8, JOSD2, JTB, KANSL1, KANSL1L, KANSL3, KAT6B, KATNIP, KCNMA1, KCTD20, KDM4B, KDM4C, KDM6A, KIAA0319, KIAA0586, KIF27, KIF9, KIFC3, KLC2, KMT2C, KNL1, KRAS, KYAT1, LAD1, LARGE1, LARP4, LDHA, LDLR, LDLRAD4, LEKR1, LETMD1, LGMN, LIG3, LIN7B, LIPH, LLGL2, LMBR1L, LMF1, LMLN, LNPK, LPCAT2, LPCAT3, LRCH4, LRIG2, LRP8, LRRC41, LRRFIP1, LRRFIP2, LSR, LTBP4, LYPD6, LYPD6B, LYPLA1, LZTR1, MACF1, MAEA, MALRD1, MAN2B1, MAP2K5, MAP3K13, MAP3K5, MAPDA, MAPK10, MARCHF2, MARF1, MAST4, MBD1, MBD3, MBOAT2, MCCC1, MCCC2, MCOLN3, MCRIP2, MCUB, MDM2, MDM4, MED27, MEGF6, MEGF8, MELK, METTL2B, MFSD8, MGRN1, MICAL1, MINDY2, MKLN1, MKRN1, MLH1, MLH3, MLLT10, MLPH, MOCOS, MOK, MON1A, MPDU1, MPHOSPH9, MPZL1, MRNIP, MRPL48, MRPS15, MSI2, MTA1, MTHFD1, MTHFSD, MTMR14, MTMR2, MUC1, MVB12A, MVK, MXD3, MYO16, MYSM1, MZF1, N4BP2L2, NAA16, NAAA, NAALADL2, NADK, NAE1, NAP1L1, NAT1, NAXE, NBAS, NBEA, NBEAL2, NCBP3, NCOA2, NDRG4, NDUFA10, NDUFAF6, NDUFS4, NDUFS8, NEBL, NEMF, NFATC2IP, NFIC, NFS1, NIN, NINL, NISCH, NMU, NOXA1, NPC2, NPRL3, NPTN, NR6A1, NRBP2, NSD2, NSUN6, NUCB2, NUDT22, NUMA1, NUMB, NUP85, NUP93, NVL, OBSCN, ODF2, OGFOD3, OGG1, OLA1, OPA1, OSGEPL1, OTUD4, OXNAD1, P2RX2, PACC1, PACRGL, PAQR6, PARN, PARP12, PARPBP, PATJ, PAWR, PBRM1, PCBP3, PCCA, PCGF6, PCK2, PCMT1, PDCD2L, PDE9A, PECR, PEDS1-UBE2V1, PET100, PFKFB4, PFKL, PGAP2, PHAF1, PHF14, PHF20, PHKA1, PHKB, PIAS2, PIGK, PITHD1, PKIB, PLEKHA6, PLEKHN1, PMF1-BGLAP, PNKP, POLE2, POLQ, POLR2H, POU2F1, POU2F3, PPA1, PPA2, PPCDC, PPIL3, PPIP5K2, PPM1F, PPP1R13B, PPP2R1A, PPP3CB, PPP6R3, PRDM5, PRELID2, PRKRA, PRKRIP1, PRKX, PROM2, PRR5, PRR5-ARHGAP8, PRR5L, PRRG2, PRUNE1, PSMD4, PSMD9, PSTPIP2, PTGES3L-AARSD1, PTGR1, PTPN4, PTPRK, PUM2, PUM3, PUS3, PXN, QKI, QTMAN, RAB11FIP3, RAB1A, RAB22A, RAB7A, RAB8B, RABAC1, RABEPK, RABGAP1, RACK1, RAD51, RAD51C, RAD51D, RAD54B, RAD54L, RAD9A, RALGAPA2, RALGPS1, RALY, RANBP2, RAP1GAP, RAPGEF1, RAPGEF2, RARA, RARG, RASA3, RBM23, RBM33, RBM34, RBM47, RBSN, RELA, RESF1, RETREG3, RETSAT, REX1BD, RFC2, RFFL, RGP1, RHBDD1, RHCE, RIC1, RICTOR, RIMS2, RING1, RMND5B, RNF114, RNF121, RNF135, RNF185, RNF8, RNPEPL1, ROBO3, RPAIN, RPL11, RPL18, RPL21, RPS21, RPS3, RPS5, RPS6KA3, RPS6KA5, RPS6KC1, RREB1, RRM2B, RRP12, RSBN1L, RUFY2, RUSC1, SANBR, SASH1, SAXO4, SBF2, SCP2, SCPEP1, SDC1, SDCCAG8, SDHC, SEC23B, SEC24C, SEC24D, SEMA4C, SENP6, SEPTIN10, SEPTIN2, SERAC1, SERGEF, SETD2, SFI1, SFXN5, SGCG, SGK3, SGMS1, SH3BP5, SHC1, SHTN1, SIDT2, SIL1, SIRAL1, SIRT7, SKP1, SLC12A6, SLC12A8, SLC16A14, SLC20A2, SLC22A5, SLC23A2, SLC25A1, SLC25A15, SLC25A26, SLC2A13, SLC2A8, SLC35B3, SLC35D4, SLC38A10, SLC38A12, SLC38A9, SLC39A11, SLC39A14, SLC3A2, SLC44A2, SLC4A10, SLC50A1, SLC52A2, SLC66A1, SLC6A8, SLC6A9, SLC71A1, SLC9B1, SLC9D1, SLMAP, SLU7, SMARCC1, SMARCD2, SMC4, SMCHD1, SMG5, SMPD4, SMUG1, SMURF2, SNX4, SOAT1, SOD1, SPATA18, SPATA6, SPATS2, SPATS2L, SPCS2, SPDEF, SPG11, SPINT2, SPOP, SQSTM1, SRF, SRPK2, SS18, ST7L, ST8SIA6, STAG1, STAP2, STARD3, STK24, STK26, STK3, STPG1, STX16, STYXL1, SUN1, SURF1, SWAP70, SYNE4, SYT7, SYTL1, TACC3, TADA3, TAF1C, TAF4, TAFAZZIN, TANC1, TAOK3, TASOR2, TASP1, TBC1D12, TBC1D15, TBC1D31, TBC1D5, TBC1D9, TBC1D9B, TBCD, TCF7L2, TCTN2, TDP1, TESK2, TFDP2, TGM2, THADA, TK2, TKT, TLE2, TM7SF2, TMBIM6, TMC4, TMEM116, TMEM120B, TMEM131, TMEM131L, TMEM135, TMEM14C, TMEM164, TMEM175, TMEM245, TMEM25, TMEM268, TMEM33, TMEM40, TMEM65, TMPO, TMPRSS4, TNIP1, TNRC18, TNRC6A, TNS3, TOMM40L, TOP3B, TOP6BL, TOR3A, TP53I13, TPK1, TPM2, TPTE2, TRAF2, TRAM2, TRAPPC6A, TRAPPC9, TRIM33, TRIM37, TRIP6, TRIQK, TRMT10B, TRMT2A, TRMT2B, TRNAU1AP, TRPM4, TRUB1, TSC22D2, TSC22D4, TSEN2, TSEN34, TSGA10, TSLIG1, TSNARE1, TSPAN14, TTC23, TTC39A, TTC39B, TTC7B, TTC8, TTLL1, TTLL3, TUBD1, TULP3, TXLNA, TXNDC12, TXNRD1, TYK2, UBE2D1, UBE2F, UBE2J2, UBXN2A, UGP2, ULK2, ULK4, UPF3A, UPF3B, UQCC1, USF2, USF3, USP13, USP20, USP34, USP36, USP4, USP48, USP8, VAMP7, VCPKMT, VEGFA, VEGFB, VEPH1, VEZT, VIPR1, VIRMA, VPS13D, VTCN1, VWDE, WARS1, WASF3, WASHC2C, WASHC3, WBP2, WDFY1, WDPCP, WDR19, WDR4, WIPI2, WWC3, XPNPEP1, XPNPEP3, XPO1, XRCC1, XRRA1, YAF2, YEATS2, YIPF2, YIPF3, YY1AP1, ZBTB10, ZBTB44, ZBTB8A, ZC3H18, ZCCHC8, ZCWPW1, ZDHHC20, ZDHHC21, ZFAND6, ZFYVE21, ZGRF1, ZMAT1, ZMAT4, ZMYND8, ZNF106, ZNF280D, ZNF341, ZNF367, ZNF438, ZNF451, ZNF562, ZNF592, ZNF611, ZNF691, ZNF724, ZNF77, ZNG1A, ZRANB3

Column: 13059_2017_1321_MOESM3_ESM.xlsx-MXE-Unnamed_1
Caption: (Additional file 1: Table S1a, b). Data from these two datasets were compared and 10,**3**  Alternative splicing events in Nt-ERβ cells. (XLSX 706 kb)
Genes (968): AAK1, AARSD1, ABAT, ABCC3, ABCD4, ABCF1, ABHD12, ABHD14A, ABHD3, ACAA1, ACAD10, ACER2, ACHE, ACLY, ACOX3, ACOXL, ACSL3, ACVR1, ACY1, ADAM15, ADAM32, ADAMTS19, ADARB1, ADCK2, ADCY6, ADGRG1, ADGRV1, ADHFE1, ADPGK, AFG1L, AFMID, AGAP1, AGAP3, AGBL2, AGER, AGFG1, AGO2, AHI1, AK4, AK9, AKIP1, ALG1, ALG13, ALKBH6, AMDHD2, AMPH, ANK3, ANKAR, ANKMY1, ANKRD11, ANKRD13A, ANKRD13C, ANKRD13D, ANKRD27, ANKRD36, ANKRD36C, ANKRD6, ANKS1B, ANXA11, ANXA2, ANXA5, ANXA9, AOPEP, AP2A2, AP3S2, APEH, ARF5, ARHGAP10, ARHGAP4, ARHGEF10L, ARHGEF3, ARHGEF40, ARHGEF7, ARHGEF9, ARIH2, ARMC9, ARRDC1, ARSG, ASF1B, ATE1, ATG10, ATG4D, ATP13A3, ATP5MC1, ATP5MC3, ATP5PO, ATP6AP1, ATP6AP2, ATP6V0D1, ATP7B, ATP9A, ATXN2, ATXN2L, AUP1, B3GLCT, B4GALT4, B4GALT6, B9D2, BABAM2, BAZ2B, BBOF1, BBS4, BBS9, BCAS3, BCKDHA, BCL2L11, BCL7B, BCO1, BICDL1, BID, BRCA1, BRD10, BRD8, BSCL2, BSPRY, BTN2A2, C11orf65, C12orf75, C1D, C1orf50, C2, CABIN1, CACNA1C, CACNA1H, CACNG4, CADPS2, CAMKK2, CANX, CAPRIN2, CAPS2, CARF, CARMIL1, CASP8AP2, CAST, CATSPER2, CATSPERB, CATSPERE, CBLB, CCAR1, CCDC14, CCDC148, CCDC150, CCDC163, CCDC171, CCDC18, CCDC7, CCM2, CCNDBP1, CCNJL, CCNY, CCSER1, CCT6A, CCT7, CD163L1, CD44, CD99L2, CDC25C, CDC42BPB, CDC5L, CDK5RAP1, CDK7, CDKL2, CELSR3, CEP128, CEP192, CEP290, CEP57L1, CEP78, CEP95, CERS2, CFAP119, CFAP91, CFAP92, CHCHD2, CHD1L, CHN1, CIB1, CIZ1, CLASRP, CLCN2, CLHC1, CLMN, CLN3, CLN6, CLPP, CMTM1, CNKSR1, CNNM1, CNOT2, COL6A3, COPS7B, COQ9, CORO1B, CPNE2, CRACDL, CRELD1, CRELD2, CRTC1, CSAD, CSGALNACT1, CSNK1D, CSNK2A2, CTBP1, CTNS, CTPS2, CTTN, CTU2, CYB5B, CYB5R5, CYFIP1, CYRIB, D2HGDH, DAB2IP, DAG1, DAGLB, DBR1, DBT, DCP1A, DDR1, DDX19B, DDX55, DEK, DENND2B, DENND3, DEPDC5, DGKZ, DHCR24, DHDH, DHRS4, DHRS4L2, DLST, DMKN, DMTF1, DMXL1, DNAAF10, DNAH14, DNAH7, DNAI4, DNAJC15, DNAJC8, DNM1L, DOCK4, DPH5, DPM1, DPP7, DPP8, DPY19L4, DPYD, DYM, DYNC2H1, EDEM2, EDNRA, EED, EFCAB13, EFHC1, EGLN1, EHHADH, EIF3A, EIF4G3, ELMO3, EMID1, EML2, EML3, EML6, ENOSF1, ENTPD6, EOGT, EPB41, EPG5, EPS8L2, ERBB3, ERBB4, ERCC6L2, ERGIC1, ERMARD, ESR1, ESRRG, ESYT2, ETFA, ETHE1, EWSR1, EXOC2, EXOC6B, EXOSC7, EYA3, FAM151B, FAM184A, FANCI, FANCM, FANK1, FASTKD1, FBP1, FBXL19, FBXL2, FBXL6, FCHSD2, FGFR2, FGGY, FHIP1B, FIG4, FLACC1, FLVCR1, FLYWCH2, FNBP1, FNDC3A, FNIP1, FOXJ3, FOXK2, FOXN2, FOXP1, FRMD8, FYN, GALNT14, GARNL3, GATD3, GCC2, GCOM1, GFPT1, GGNBP2, GIGYF2, GINM1, GLCE, GLMN, GLRX3, GLS, GMPPB, GOPC, GORASP1, GPATCH2L, GPHRA, GPR107, GPR161, GRB10, GRIK3, GSDMB, GSN, GSTZ1, GTF2F2, GYG2, HACL1, HAUS1, HAUS2, HBP1, HCFC1R1, HDAC11, HDAC3, HDAC8, HECTD2, HEXA, HHAT, HJURP, HMBS, HMCN1, HMGN1, HMGN2, HNRNPA1L2, HNRNPAB, HOOK3, HSCB, HSD17B4, HSF2BP, HTT, ICE2, ICMT, IDH3G, IFI27L1, IFT122, IFT140, IFT172, IFT56, IFTAP, IL1R1, IL1RAP, IL32, IL4R, IL6R, IMMT, INTS4, INTS9, IPMK, IPO4, IQCH, IQCK, IQGAP3, IQUB, IRF3, ISYNA1, ITGB1BP1, JMJD8, JOSD2, JTB, KANSL1, KANSL1L, KANSL3, KAT6B, KATNIP, KCNMA1, KCTD20, KDM4B, KDM4C, KDM6A, KIAA0319, KIAA0586, KIF27, KIF9, KIFC3, KLC2, KMT2C, KNL1, KRAS, KYAT1, LAD1, LARGE1, LARP4, LDHA, LDLR, LDLRAD4, LETMD1, LGMN, LIG3, LIN7B, LIPH, LLGL2, LMBR1L, LMF1, LMLN, LNPK, LPCAT2, LPCAT3, LRCH4, LRIG2, LRP8, LRRC41, LRRFIP1, LRRFIP2, LSR, LTBP4, LYPD6, LYPD6B, LYPLA1, LZTR1, MACF1, MAEA, MALRD1, MAN2B1, MAP2K5, MAP3K13, MAP3K5, MAPDA, MAPK10, MARF1, MAST4, MBD1, MBD3, MBOAT2, MCCC1, MCCC2, MCOLN3, MCRIP2, MCUB, MDM2, MDM4, MED27, MEGF6, MEGF8, MELK, METTL2B, MFSD8, MGRN1, MICAL1, MINDY2, MKLN1, MKRN1, MLH1, MLH3, MLLT10, MLPH, MOCOS, MOK, MON1A, MPDU1, MPHOSPH9, MPZL1, MRNIP, MRPL45, MRPL48, MRPS15, MSI2, MTA1, MTHFD1, MTHFSD, MTMR14, MTMR2, MUC1, MVB12A, MVK, MXD3, MYO16, MYSM1, MZF1, N4BP2L2, NAA16, NAAA, NAALADL2, NADK, NAE1, NAP1L1, NAT1, NAXE, NBAS, NBEA, NBEAL2, NCBP3, NCOA2, NDRG4, NDUFA10, NDUFAF6, NDUFS4, NDUFS8, NEBL, NEMF, NFATC2IP, NFIC, NFS1, NIN, NINL, NISCH, NMU, NOXA1, NPC2, NPRL3, NPTN, NR6A1, NRBP2, NSD2, NSUN6, NUCB2, NUDT22, NUMA1, NUMB, NUP85, NUP93, NVL, OBSCN, ODF2, OGFOD3, OGG1, OLA1, OPA1, OSGEPL1, OTUD4, OXNAD1, P2RX2, PACC1, PACRGL, PAQR6, PARN, PARP12, PARPBP, PATJ, PAWR, PBRM1, PCBP3, PCCA, PCGF6, PCK2, PCMT1, PDCD2L, PDE9A, PECR, PEDS1-UBE2V1, PET100, PFKFB4, PFKL, PGAP2, PHAF1, PHF14, PHF20, PHKA1, PHKB, PIAS2, PIGK, PITHD1, PKIB, PLEKHA6, PLEKHN1, PNKP, POLE2, POLQ, POLR2H, POLR2J3, POU2F1, POU2F3, PPA1, PPA2, PPCDC, PPIL3, PPIP5K2, PPM1F, PPP1R13B, PPP2R1A, PPP3CB, PPP6R3, PRDM5, PRELID2, PRKRA, PRKRIP1, PRKX, PROM2, PRR5, PRR5-ARHGAP8, PRR5L, PRRG2, PRUNE1, PSMD4, PSMD9, PSTPIP2, PTGR1, PTPN4, PTPRK, PUM2, PUM3, PUS3, PXN, QKI, QTMAN, RAB11FIP3, RAB1A, RAB22A, RAB7A, RAB8B, RABAC1, RABEPK, RABGAP1, RACK1, RAD51, RAD51C, RAD51D, RAD54B, RAD54L, RAD9A, RALGAPA2, RALGPS1, RALY, RANBP2, RAP1GAP, RAPGEF1, RAPGEF2, RARA, RARG, RASA3, RBM23, RBM33, RBM34, RBM47, RBSN, RELA, RESF1, RETREG3, RETSAT, REX1BD, RFC2, RFFL, RGP1, RHBDD1, RHCE, RIC1, RICTOR, RIMS2, RING1, RMND5B, RNF114, RNF121, RNF135, RNF185, RNF8, RNPEPL1, ROBO3, RPAIN, RPL11, RPL18, RPL21, RPS21, RPS3, RPS5, RPS6KA3, RPS6KA5, RPS6KC1, RREB1, RRM2B, RRP12, RSBN1L, RUFY2, RUSC1, SANBR, SASH1, SAXO4, SBF2, SCP2, SCPEP1, SDC1, SDCCAG8, SDHC, SEC23B, SEC24C, SEC24D, SEMA4C, SENP6, SERAC1, SERGEF, SETD2, SFI1, SFXN5, SGCG, SGK3, SGMS1, SH3BP5, SHC1, SHTN1, SIDT2, SIL1, SIRAL1, SIRT7, SKP1, SLC12A6, SLC12A8, SLC16A14, SLC20A2, SLC22A5, SLC23A2, SLC25A1, SLC25A15, SLC25A26, SLC2A13, SLC2A8, SLC35B3, SLC35D4, SLC38A10, SLC38A12, SLC38A9, SLC39A11, SLC39A14, SLC3A2, SLC44A2, SLC4A10, SLC50A1, SLC52A2, SLC66A1, SLC6A8, SLC6A9, SLC71A1, SLC9B1, SLC9D1, SLMAP, SLU7, SMARCC1, SMARCD2, SMC4, SMCHD1, SMG5, SMPD4, SMUG1, SMURF2, SNX4, SOAT1, SOD1, SPATA18, SPATA6, SPATS2, SPATS2L, SPCS2, SPDEF, SPG11, SPINT2, SPOP, SQSTM1, SRF, SRPK2, SS18, ST7L, ST8SIA6, STAG1, STAP2, STARD3, STK24, STK3, STPG1, STX16, STYXL1, SUN1, SURF1, SWAP70, SYNE4, SYT7, SYTL1, TACC3, TADA3, TAF1C, TAF4, TANC1, TAOK3, TASOR2, TASP1, TBC1D12, TBC1D15, TBC1D3, TBC1D31, TBC1D5, TBC1D9, TBC1D9B, TBCD, TCF7L2, TCTN2, TDP1, TESK2, TFDP2, TGM2, THADA, TK2, TKT, TLE2, TM7SF2, TMBIM6, TMC4, TMEM116, TMEM120B, TMEM131, TMEM131L, TMEM135, TMEM14C, TMEM164, TMEM175, TMEM245, TMEM25, TMEM268, TMEM33, TMEM40, TMEM65, TMPO, TMPRSS4, TNIP1, TNRC18, TNRC6A, TNS3, TOMM40L, TOP3B, TOP6BL, TOR3A, TP53I13, TPK1, TPM2, TPTE, TPTE2, TRAF2, TRAM2, TRAPPC6A, TRAPPC9, TRIM33, TRIM37, TRIP6, TRIQK, TRMT10B, TRMT2A, TRMT2B, TRNAU1AP, TRPM4, TRUB1, TSC22D2, TSC22D4, TSEN2, TSEN34, TSGA10, TSLIG1, TSNARE1, TSPAN14, TTC23, TTC39A, TTC39B, TTC7B, TTC8, TTLL1, TTLL3, TUBD1, TULP3, TXLNA, TXNDC12, TXNRD1, TYK2, UBE2D1, UBE2F, UBE2J2, UBXN2A, UGP2, ULK2, ULK4, UPF3A, UPF3B, UQCC1, USF2, USF3, USP13, USP20, USP34, USP36, USP4, USP48, USP8, VAMP7, VCPKMT, VEGFA, VEGFB, VEPH1, VEZT, VIPR1, VIRMA, VPS13D, VTCN1, VWDE, WARS1, WASF3, WASHC2C, WASHC3, WBP2, WDFY1, WDPCP, WDR19, WDR4, WIPI2, WWC3, XPNPEP1, XPNPEP3, XPO1, XRCC1, XRRA1, YAF2, YEATS2, YIPF2, YIPF3, YY1AP1, ZBTB10, ZBTB44, ZBTB8A, ZC3H18, ZCCHC8, ZCWPW1, ZDHHC20, ZDHHC21, ZFAND6, ZFYVE21, ZGRF1, ZMAT1, ZMAT4, ZMYND8, ZNF106, ZNF2, ZNF280D, ZNF341, ZNF367, ZNF438, ZNF451, ZNF562, ZNF592, ZNF611, ZNF691, ZNF724, ZNF77, ZNG1A, ZRANB3

Column: 13059_2017_1321_MOESM3_ESM.xlsx-A5S-Table_S2B_4_List_of_transcripts_having_alternative_5_splice_site_events_in_Nt-ERβ_cells
Caption: (Additional file 1: Table S1a, b). Data from these two datasets were compared and 10,**3**  Alternative splicing events in Nt-ERβ cells. (XLSX 706 kb)
Genes (278): ABCA7, ABCC3, ABCG1, ACAA1, ACCS, ACRV1, AFMID, AGPAT1, AIRIM, AKR1B10, ALKBH6, AP4M1, APRT, ARHGEF9, ARL6IP4, ARMCX5, ARPC1B, ASAP3, ATF7, ATG2A, ATG4C, ATP13A4, ATP2A3, ATXN2, AURKA, B4GALT4, BANP, BCL9, BCLAF3, BCS1L, BDH2, BOC, BRWD3, BSCL2, BUD23, C3, C6orf136, CABYR, CAPN1, CAPS, CARS1, CCDC120, CCNL1, CDAN1, CDK18, CELF3, CEP164, CEP170, CEP295, CFAP20DC, CFAP410, CFAP97, CFL2, CIZ1, CLASRP, CNOT8, CPEB3, CPLANE1, CPSF7, CPT1C, CSAD, CTNND1, CTSB, CYREN, CYRIB, DGLUCY, DMPK, DNAAF3, DNAH14, DNAJC27, DSN1, ECT2, EDA, ELMOD3, ENO3, ENTPD5, EOGT, EPN3, ESAM, ESRP1, EXD3, EYA4, FAM185A, FAM227A, FASTK, FBXL19, FBXL2, FBXW2, FBXW5, FKRP, FNTA, FNTB, GAA, GARIN1A, GATD1, GIGYF2, GRHPR, GTF2H1, GTF3C1, HAUS4, HDLBP, HECTD4, HEXA, HMCN1, HMGB1, HPS1, HSF2BP, IDH3G, IFI27L1, IFI44, IFT81, ILKAP, INTS11, INTS8, IRF9, JADE2, JMJD8, KAT6B, KCTD9, KIF12, KLHL24, KMT2A, KMT2C, LARP1, LETM2, LETMD1, LIG1, LMBR1L, LRRCC1, LYN, LZTR1, MAP3K4, MAP3K9, MATR3, MBD5, MECR, MED12, MFF, MIB2, MIGA2, MLXIPL, MOK, MRFAP1L2, MRPL11, MRPL55, MRPL9, MSH5, MSTO1, MXD3, MYO7A, NCDN, NEBL, NEK11, NETO2, NEURL4, NFIB, NFS1, NIT1, NME4, NME6, NOL3, NOP56, NPHP1, NPIPA1, NPRL2, NR1H3, NSD3, NUDT1, NUP62, NXPE3, OCIAD1, OGFOD2, OS9, OVGP1, PABPC4, PACRGL, PANK2, PAX8, PBX4, PCDH7, PCID2, PDLIM2, PDZD4, PGAP2, PHC3, PHOSPHO2, PLEKHA5, PML, POTEE, PPP4C, PRMT1, PRP4K, PTBP3, PYROXD2, R3HDM1, RAB17, RAD52, RALGDS, RAP1B, RAPGEF2, RCN1, RFC5, RMP64, ROBO3, RPGRIP1, RPL7A, RPS2, RPS6KL1, RSRP1, RTEL1, SAMD11, SAMD9L, SEMA4A, SEPTIN2, SERGEF, SFSWAP, SH3BP2, SLC23A3, SLC2A6, SLC52A2, SMARCC2, SMUG1, SPAG8, SPECC1, SPEG, SPINK2, SPTAN1, SREBF1, STARD3, TAFAZZIN, TARBP2, TECPR1, TEDC1, TENT5A, TEX9, THNSL1, TIRAP, TLE3, TMBIM4, TMBIM6, TMC4, TMEM134, TMEM177, TPD52, TRERF1, TRIM3, TRMT2B, TSEN34, TTC23, TUSC2, TVP23C-CDRT4, TWNK, UBE2I, UBE2J2, UBQLN1, ULK3, VEGFA, VPS29, WDR31, XRRA1, ZDHHC4, ZHX3, ZKSCAN8, ZNF182, ZNF202, ZNF302, ZNF34, ZNF384, ZNF410, ZNF528, ZNF585B, ZNF606, ZNF664, ZNF688, ZNF783, ZNHIT1, ZSCAN25, ZSCAN9

Column: 13059_2017_1321_MOESM3_ESM.xlsx-A5S-Unnamed_1
Caption: (Additional file 1: Table S1a, b). Data from these two datasets were compared and 10,**3**  Alternative splicing events in Nt-ERβ cells. (XLSX 706 kb)
Genes (273): ABCA7, ABCC3, ABCG1, ACAA1, ACCS, ACRV1, AFMID, AGPAT1, AIRIM, AKR1B10, ALKBH6, AP4M1, APRT, ARHGEF9, ARL6IP4, ARMCX5, ARPC1B, ASAP3, ATF7, ATG2A, ATG4C, ATP13A4, ATP2A3, ATXN2, AURKA, B4GALT4, BANP, BCL9, BCLAF3, BCS1L, BDH2, BOC, BRWD3, BSCL2, BUD23, C3, C6orf136, CABYR, CAPN1, CAPS, CARS1, CCDC120, CCNL1, CDAN1, CDK18, CELF3, CEP164, CEP170, CEP295, CFAP20DC, CFAP410, CFAP97, CFL2, CIZ1, CLASRP, CNOT8, CPEB3, CPLANE1, CPSF7, CPT1C, CSAD, CTNND1, CTSB, CYREN, CYRIB, DGLUCY, DMPK, DNAAF3, DNAH14, DNAJC27, DSN1, ECT2, EDA, ELMOD3, ENO3, ENTPD5, EOGT, EPN3, ESAM, ESRP1, EXD3, EYA4, FAM185A, FASTK, FBXL19, FBXL2, FBXW2, FBXW5, FKRP, FNTA, FNTB, GAA, GARIN1A, GATD1, GIGYF2, GRHPR, GTF2H1, GTF3C1, HAUS4, HDLBP, HECTD4, HEXA, HMCN1, HMGB1, HPS1, HSF2BP, IDH3G, IFI27L1, IFI44, IFT81, ILKAP, INTS11, INTS8, IRF9, JADE2, JMJD8, KAT6B, KCTD9, KIF12, KLHL24, KMT2A, KMT2C, LARP1, LETM2, LETMD1, LIG1, LMBR1L, LRRCC1, LYN, LZTR1, MAP3K4, MAP3K9, MATR3, MBD5, MECR, MED12, MFF, MIB2, MIGA2, MLXIPL, MOK, MRPL11, MRPL55, MRPL9, MSH5, MSTO1, MXD3, MYO7A, NBPF12, NCDN, NEBL, NEK11, NETO2, NEURL4, NFIB, NFS1, NIT1, NME4, NME6, NOL3, NOP56, NPEPL1, NPHP1, NPRL2, NR1H3, NSD3, NUDT1, NUP62, NXPE3, OCIAD1, OGFOD2, OS9, OVGP1, PABPC4, PACRGL, PANK2, PAX8, PBX4, PCDH7, PCID2, PDLIM2, PDZD4, PGAP2, PHC3, PHOSPHO2, PLEKHA5, PML, PPP4C, PRMT1, PRP4K, PTBP3, PYROXD2, R3HDM1, RAB17, RAD52, RALGDS, RAP1B, RAPGEF2, RCN1, RFC5, RMP64, ROBO3, RPGRIP1, RPL7A, RPS2, RPS6KL1, RSRP1, SAMD11, SAMD9L, SEMA4A, SERGEF, SFSWAP, SH3BP2, SLC23A3, SLC2A6, SLC52A2, SMARCC2, SMUG1, SPAG8, SPECC1, SPEG, SPINK2, SPTAN1, SREBF1, STARD3, TARBP2, TBC1D7, TECPR1, TEDC1, TENT5A, TEX9, THNSL1, TIRAP, TLE3, TMBIM4, TMBIM6, TMC4, TMEM134, TMEM177, TPD52, TRERF1, TRIM3, TRMT2B, TSEN34, TTC23, TUSC2, TVP23C-CDRT4, UBE2I, UBE2J2, UBQLN1, ULK3, VEGFA, VPS29, WDR31, XRRA1, ZDHHC4, ZHX3, ZKSCAN8, ZNF182, ZNF202, ZNF302, ZNF34, ZNF384, ZNF410, ZNF528, ZNF585B, ZNF606, ZNF664, ZNF688, ZNF783, ZNHIT1, ZSCAN25, ZSCAN9

Column: 13059_2017_1321_MOESM3_ESM.xlsx-A3S-Table_S2B_5_List_of_transcripts_having_alternative_3_splice_site_events_in_Nt-ERβ_cells
Caption: (Additional file 1: Table S1a, b). Data from these two datasets were compared and 10,**3**  Alternative splicing events in Nt-ERβ cells. (XLSX 706 kb)
Genes (355): ADAM15, ADAM22, ADD1, AGTRAP, AHDC1, AIRIM, ALG12, ANK1, ANK3, ANKS3, ANKS6, AP2A2, AP5Z1, APRT, APTX, ARL13B, ARPC1B, ASTN2, ATG16L2, ATXN2L, BAIAP3, BCL2L12, BEX3, BLM, BLTP1, BMP1, BPHL, BRCA1, BRD9, BRSK2, C1D, C1orf159, C8orf58, CACNA1B, CACNA2D2, CAMK2B, CAMK2G, CAP1, CAPRIN2, CARD8, CASP9, CCDC138, CCDC24, CCDC74B, CCDC78, CCNJ, CDCA3, CDK8, CENPE, CENPT, CENPV, CEP170, CEP170B, CFAP119, CFAP410, CFAP45, CHRD, CHTF18, CIZ1, CKMT1B, CLK4, CLSPN, CMTM7, CNBP, CNOT2, COBL, COL18A1, COL26A1, COMMD6, COPS7B, CPLANE1, CRACR2A, CRYZL1, CYB5R5, CYP2R1, DACH2, DCAF11, DDIT3, DDX11, DDX55, DDX60L, DESI2, DFFB, DHX35, DMKN, DMXL2, DNAJB5, DPH5, DRC4, DTWD1, DTX2, DYRK1B, ECHDC2, EDA2R, EIF2AK2, EIF4G1, EML3, EMSY, ENDOV, EPB41L1, ERGIC3, EXOC7, FAM111A, FAM135A, FAM13C, FAM149A, FAM161A, FAM24B, FANK1, FASTKD3, FAXDC2, FBF1, FCHSD1, FCSK, FKBP1B, FKBP7, FLACC1, FOXM1, FOXP4, FUBP1, GABBR1, GARIN5A, GAS6, GATD1, GATD3, GGT1, GMEB1, GOLGA8B, GPHRA, GRIP1, GRIPAP1, GTF2IRD1, HCFC1, HDAC4, HIPK2, HLA-C, HMBOX1, HMG20B, HSF4, ICE2, IL17RC, IL17RE, ILK, INTU, IRF5, ISOC2, ITGB7, KIAA1217, KIF18B, KLHDC4, KRT80, KRTCAP3, LARGE2, LAT, LCA5L, LRRK1, MAMDC4, MAN2C1, MAP7D1, MAPK10, MARF1, MAST4, MASTL, MBTPS1, MEIS3, MGRN1, MIB2, MKNK2, MLST8, MORF4L1, MPV17, MRPL42, MSH5, MST1R, MTHFD1L, MTMR2, MUC1, MUS81, MUTYH, MVD, MYB, MYL5, MYO7A, MYT1, NABP1, NCKIPSD, NCOR2, NDRG4, NDUFV1, NFATC4, NMB, NME6, NOL4L, NPAS2, NPEPPS, NR4A2, NR6A1, NUDT13, NUSAP1, OBSCN, OFD1, OGFOD2, OGG1, OPTN, OSGEPL1, OTUD4, PAM, PCGF3, PDIA2, PGGHG, PIKFYVE, PILRB, PKD1, PKD2, PLA2G6, PLEKHG2, PLEKHG4, PLEKHH3, PODXL, POLM, POMZP3, PPOX, PPP2R2A, PRKAG2, PROCA1, PRODH, PSAP, PSEN2, PTBP2, PUM1, PXN, QKI, RABGGTA, RAET1G, RAP1B, RAP1GAP, RARG, RAVER2, RBM33, RBM42, RECQL, RELA, REPS1, REPS2, RHBG, RHEBL1, RHOT2, RIN1, RNASEH2B, RNF111, RNF181, RNF41, RNH1, RPGRIP1, RPL22L1, RPS6KA4, RPS6KA5, RSRP1, RTEL1, RUNX1T1, RUSC1, S100PBP, SBNO1, SCG5, SCYL1, SDHA, SEMA4A, SERHL2, SERPINE2, SETD6, SH3PXD2B, SHOX2, SLC25A29, SLC25A37, SLC26A6, SLC29A4, SLC2A11, SLC2A8, SLC38A6, SLC43A1, SLC44A3, SLC4A3, SLC75A1, SMPD1, SP100, SPCS2, SQSTM1, SRPK1, SRRT, SRSF11, STK32C, SULT1A2, SUPT20H, SYBU, SYNE2, SYNGAP1, SYVN1, TACC2, TAF1C, TBC1D32, TCAIM, TCEA1, TCF20, TCF25, TCTN1, TCTN2, TDRD3, TFE3, TFIP11, TGFA, TLE3, TLE4, TMEM191C, TMEM218, TMEM263, TMEM39B, TMEM62, TMEM63B, TMEM91, TRMU, TSNARE1, TTYH1, TUBGCP4, TUT4, UBAP2L, ULK3, UROD, VASH2, VPS35, VTCN1, WDR45, WDR90, WDR97, WDTC1, WHR1, WNK2, WSB1, YAF2, ZBTB38, ZCWPW1, ZDHHC11, ZNF138, ZNF160, ZNF177, ZNF197, ZNF23, ZNF346, ZNF418, ZNF419, ZNF462, ZNF517, ZNF692, ZNF711, ZNG1A, ZNG1E
